Source: Rummagene, which extracts columns of genes from supplementary tables. Genes are given as human symbols even where the study used another organism, and not in the table's order.

Genes (63): KLHL24 ANO6 CBS GDF15 LPIN1 PTGS2 NCF2 IFNG MT3 SRXN1 GPX2 ZFP69B TXNRD1 SIRT1 LONP1 OXSR1 MIOX MTDH SLC7A5 ATF4 CHAC1 DDIT3 KRAS ZNF419 SESN2 FBXW7 JDP2 NOS2 LURAP1L YY1AP1 UBC SELENOS TSC22D3 EGLN2 TUBE1 ALB VLDLR BNIP3 IDH1 ASNS SLC3A2 TLR4 PCK2 VEGFA HERPUD1 ATF3 ANGPTL7 SLC7A11 DUSP1 PSAT1 DDIT4 ATM TNFAIP3 BACH1 ATP6V1G2 PANX1 DNAJB6 XBP1 SLC1A4 TRIB3 SLC1A5 GPT2 TXNIP
Column: pone.0307472.s002.docx-0-gene_symbol

Genes (60): AURKA SETD1B MAP3K5 DRD5 ACSF2 TF HNF4A ELAVL1 AKR1C3 HBA1 IREB2 AKR1C2 SLC2A12 HMGB1 GPX4 ALOX5 SLC2A8 EIF2S1 NFE2L2 RB1 HMOX1 IL6 STMN1 CAPG HSD17B11 AGPAT3 PLIN4 MAFG HSPB1 ALOX15 YWHAE SLC2A1 NNMT HIC1 SLC40A1 PRDX1 ALOX12 FTL RELA SLC2A6 HAMP NGB DRD4 RPL8 RRM2 FTH1 MAPK14 STEAP3 GABPB1 RIPK1 SP1 SLC2A3 TFAP2C ATP5MC3 TFRC EIF2AK4 SLC2A14 CXCL2 IL33 AKR1C1
Column: pone.0307472.s002.docx-0-gene_symbol_1

Genes (56): PROM2 CD44 TP53 FANCD2 FADS2 SCD PRDX6 MTOR HELLS CISD1 NOX1 G6PD CA9 CHMP5 TP63 CS DUOX2 LAMP2 ACSL4 NF2 CHMP6 PIK3CA FLT3 PLIN2 BMAL1 NOX5 SRC VDAC2 PGD NFS1 CISD2 FTMT SCP2 DUOX1 JUN CYBB CAV1 ISCU LPCAT3 TMBIM4 EMC2 HSPA5 STAT3 ACSL3 FH OTUB1 CDKN1A BRD4 PML AIFM2 NOX4 ENPP2 HIF1A ZFP36 GCH1 NOX3
Column: pone.0307472.s002.docx-0-Gene_symbol

Genes (60): ALOXE3 KEAP1 MAPK8 GABARAPL2 HILPDA GCLC MAPK1 DPP4 RGS4 ALOX12B WIPI1 PRKAA1 MUC1 SLC38A1 PRKAA2 PHKG2 SAT1 ACO1 ARRDC3 HSF1 ATG5 SQSTM1 NRAS BAP1 TGFBR1 BECN1 NCOA4 CEBPG EGFR ATG13 PEBP1 NQO1 SOCS1 MT1G ZEB1 EPAS1 GABARAPL1 TFR2 MYB ATG4D SNX4 MAPK3 CDKN2A BID MAPK9 ACVR1B ULK1 CDO1 GLS2 HRAS CARS1 ALOX15B ULK2 MAP1LC3A ATG7 ATG16L1 ATG3 GOT1 ABCC1 WIPI2
Column: pone.0307472.s002.docx-0-gene_symbol_2

Genes (77): SLC11A2 AQP3 EGFR NCOA3 HILPDA AKR1C1 ELAVL1 DLD DAZAP1 LGMN SIRT1 TYRO3 PDK4 EPAS1 NEDD4L FH SMAD7 CDH1 JUN SRSF9 AQP8 ARF6 PDSS2 PTPN18 NEDD4 STAT3 ACO1 FAR1 CIRBP MDM2 ACSL1 DPEP1 TRIM46 ENPP2 NR4A1 SLC39A14 TGFB1 ACSF2 TFR2 MIB1 AHCY SLC16A1 TERT STK11 ALOX15 NFS1 ZFP36 GJA1 NOX4 AEBP2 MPC1 NQO1 PPARA HRAS ATF2 BAP1 USP35 GLRX5 YY1AP1 YTHDC2 RBMS1 TRIM26 NDRG1 MTCH1 ACADSB SNCA MDM4 ATF3 PEBP1 SELENOI LIFR VCP GOT1 DPP4 GALNT14 CD82 OSBPL9
Column: pone.0307472.s003.docx-0-id

Paper: PMC11265698
